Paper: PMC5347855
Source: Rummagene, which extracts columns of genes from supplementary tables. Genes are given as human symbols even where the study used another organism, and not in the table's order.

Column: STEM-33-1759-s006.docx-0-TaqMan_primer_sets_for_multiplex_Fluidigm_Q-PCR_analysis_1
Caption: Supplementary Information Methods  Click here for additional data file
Genes (20): DKK1, FOXD3, FOXG1, GAPDH, GATA4, GATA6, GBX2, MIXL1, MYC, NANOG, NCAM1, OTX2, PAX6, PPIA, SIX3, SOX1, SOX2, SOX3, TBXT, ZNF521

Column: STEM-33-1759-s006.docx-1-Gene
Caption: Supplementary Information Methods  Click here for additional data file
Genes (8): BMP2, BMP4, FOXD3, GTF3A, PAX6, SOX10, WNT1, WNT3A
